Paper: PMC9542080
Source: Rummagene, which extracts columns of genes from supplementary tables. Genes are given as human symbols even where the study used another organism, and not in the table's order.

Column: JOP-51-679.nxml--Gene
Caption: from primary explants of OSCC from the tongue and alveolar process, respectively. 8 All **1**  QuantiTect Primer Assays used in GLUT mRNA qPCR analysis (Qiagen Australia)GLUT1GLUT2GLUT3GLUT4GLUT5GLUT6GLUT7GLUT8GLUT9GLUT10GLUT11GLUT12GLUT13GLUT14GAPDH
Genes (11): GAPDH SLC2A1 SLC2A11 SLC2A12 SLC2A14 SLC2A2 SLC2A3 SLC2A4 SLC2A5 SLC2A6 SLC2A7
